Paper: PMC2000903
Source: Rummagene, which extracts columns of genes from supplementary tables. Genes are given as human symbols even where the study used another organism, and not in the table's order.

Column: 1471-2164-8-277.nxml--Gene
Caption: amplification. Primer sequences of the 20 selected genes and RPII are shown in Table **3**  Primers of 20 selected differentially expressed genes between tumor and bronchus, used for validation with qRT-PCRSOSTMCM6SDC2CAPSB2MNME5DCNNS3TP2GSTA1UBXD3SLC1A6PTHLHDKK3CGNIL18PTGFRCCND1DAFKRT7NCOA7RPII
Genes (20): SOST, PTHLH, B2M, NCOA7, GSTA1, CD55, CCND1, DKK3, IL18, DCN, KRT7, NME5, PTGFR, UBXN10, GRAMD2B, SLC1A6, CAPS, SDC2, MCM6, CGN
